Paper: PMC5790433
Gene lists read by software from the paper's tables and supplementary files (Rummagene). Names were converted to human gene symbols, whatever the organism studied; row order is not kept.

Column: nat.2017.0693.nxml-Table-Target
Caption: phase 2 and phase 3 trials treated with 11 unique 2′MOE ASOs were analyzed (**Tables 1**)  Sequences of 2′-O-Methoxyethyl Antisense Oligonucleotides StudiedTNFAPTP1BAPOBAPOCIIICRPFXIGCCRGCGRFGFR4APO(a)10
Genes (9): APOB, APOC3, CRP, F11, FGFR4, GCGR, NR3C1, PTPN1, TNF
